Source: Rummagene, which extracts columns of genes from supplementary tables. Genes are given as human symbols even where the study used another organism, and not in the table's order.

Genes (32): RPL23, RPL4, SCD, RPS4X, UBC, KRT19, IGFBP4, RPL26, FASN, PTMA, PMEPA1, RAI14, RPS20, PGK1, ALDH3A1, HSP90AA1, TGM2, EEF2, CCN2, EIF5A, GAPDH, ALDOA, TPM1, G6PD, AKR1B1, ATP1B1, SPP1, NQO1, GSTP1, MYL6, TGFBI, CALR
Column: pone.0267095.s003.docx-0-ABCC3
Caption: diseases. We used those genes as an anti-SARS-CoV-2 target in our study (refer to **S1 Table**)  List of Target genes for SARS-CoV-2.(DOCX)  Click here for additional data file

Genes (31): RPS6, RPS3A, TIPARP, PKM, IGFBP3, C3, RPS24, SERPINA3, RPS19, CXCL5, OAS2, FDCSP, RPL28, SAT1, HSP90AB1, CD24, AMIGO2, PPIA, RPL5, SPTBN1, EIF1, LAMB3, NAMPT, KRT23, RNF213, ACE2, TPT1, AKR1B10, VEGFA, LDHA, TXNIP
Column: pone.0267095.s003.docx-0-ITGAV
Caption: diseases. We used those genes as an anti-SARS-CoV-2 target in our study (refer to **S1 Table**)  List of Target genes for SARS-CoV-2.(DOCX)  Click here for additional data file

Genes (32): TRAM1, TXNRD1, ITGB1, ACTB, SLC7A5, RPL10, AKR1C2, TUBB, STC2, KRT5, P4HB, SQSTM1, NAP1L1, ITGA2, CYP24A1, CALM2, EIF4B, PPP1R15A, RPS27, HSPA8, LAMC2, KRT81, FDPS, PLAU, ANTXR1, S100A2, RPL7, LIF, RPL3, TMSB4X, H1-0, SERPINE1
Column: pone.0267095.s003.docx-0-ENO1
Caption: diseases. We used those genes as an anti-SARS-CoV-2 target in our study (refer to **S1 Table**)  List of Target genes for SARS-CoV-2.(DOCX)  Click here for additional data file

Genes (30): KRT6A, ERBB2, GPX2, FLNB, RPL37, ANXA2, AKAP12, RPL7A, RPS27A, JUN, S100A6, TNF, STARD3, ACTG1, PABPC1, TUBB4B, MTHFD2, ITGA3, CD40LG, DCBLD2, CFL1, LCN2, TUBA1B, PSAT1, HMGA1, TPI1, PLOD2, LOXL2, RPL12, ICAM1
Column: pone.0267095.s003.docx-0-VIM
Caption: diseases. We used those genes as an anti-SARS-CoV-2 target in our study (refer to **S1 Table**)  List of Target genes for SARS-CoV-2.(DOCX)  Click here for additional data file

Genes (31): TNFAIP2, IER3, DDIT4, FURIN, ATF4, NFKBIA, CRP, FTH1, MBL2, IRF3, ACTN4, YBX1, PSMD3, CLEC4M, CTRL, SH2D3A, ICAM3, HNRNPA2B1, IL6, GPT, CTSL, CXCL10, KRT7, CPLX2, ASNS, KRT18, EREG, CD209, ALDH1A1, IL10, TMPRSS11D
Column: pone.0267095.s003.docx-0-SLC38A2
Caption: diseases. We used those genes as an anti-SARS-CoV-2 target in our study (refer to **S1 Table**)  List of Target genes for SARS-CoV-2.(DOCX)  Click here for additional data file

Genes (31): CXCL8, CCL2, FTL, TOP2A, IFNA1, FADS2, YWHAZ, AHNAK, ASPH, KRT8, NPM1, AAK1, DHCR24, IFNB1, CXCL9, IL2, TMPRSS2, RIGI, EEF1A1, IFIT2, IFNG, PFN1, MIEN1, SLC7A11, GAK, JAK1, CRIM1, CCR5, CCL5, STAT1, MX1
Column: pone.0267095.s003.docx-0-RPL9
Caption: diseases. We used those genes as an anti-SARS-CoV-2 target in our study (refer to **S1 Table**)  List of Target genes for SARS-CoV-2.(DOCX)  Click here for additional data file

Paper: PMC9129022
